Paper: PMC13558650
Source: Rummagene, which extracts columns of genes from supplementary tables. Genes are given as human symbols even where the study used another organism, and not in the table's order.

Column: v1.xml-Table_1-Protein; 41598_2026_57894_MOESM1_ESM.pdf-2-Target_Gene
Genes (5): CPT1A PIK3C2G PPARGC1A PRKAG2 PTGS2
